Source: Rummagene, which extracts columns of genes from supplementary tables. Genes are given as human symbols even where the study used another organism, and not in the table's order.

Genes (343): IKBKB, IQGAP2, PPP1R16B, ATP2A3, LRRC36, FCHSD2, CERS4, NFAT5, HERPUD1, WDR70, USP34, CREB3L2, N4BP2, EP400, ARHGAP17, CLASP2, COBLL1, DNM2, ANKRD11, MDFIC, RABGAP1, RUBCNL, MT-ND6, STOX1, GNG7, GLS, TARBP1, MT-ND5, RIC1, IKZF1, UGCG, APP, EXT1, BIRC6, ADK, KCNK10, RPS6KA2, PLEKHD1, RUBCN, ITFG1, SH3KBP1, TEX2, DIPK1A, PCMTD1, FRYL, SFMBT2, NRP1, CYP46A1, ANTXR2, P2RY14, ARHGAP15, TTC39C, IDH3A, UBAC2, RTTN, SCARB2, RRBP1, MYO9A, CDYL, SORL1, CTSC, DOCK2, HIVEP1, ANKRD17, CCR3, ITPR2, IFNAR2, GALNT2, MCOLN2, IL3RA, PIK3CD, TTC14, PI4KA, CCDC50, UBE2E2, CERS6, SUPT3H, PAPLN, ABI1, SNX9, FOXP1, BLNK, SPIB, CHD9, CDK13, NECTIN1, UVRAG, TNFRSF21, INPP4A, DAPK2, MYBPC2, MAN1A1, DMXL1, SH3D19, TBL1XR1, MED12L, ATP11B, NIBAN3, TNRC6B, NR3C1, AFF3, SENP6, STAG1, NFX1, PCED1B, DTNBP1, ARID1B, JAZF1, ZCCHC7, CUX1, HHAT, UBE2H, MREG, MTMR1, ZDHHC14, SEMA4D, KDM4B, TRPM2, MROH9, PPP2R5C, FNBP4, PPP3CC, BCL11A, ZNF292, GLCE, RALGPS2, GGA2, NOTCH4, DDHD1, ARAP2, PTPRJ, LAMP5, CLEC4C, PTPN2, SEL1L3, COL24A1, TGFBR2, BRWD1, NGLY1, IFNLR1, SEMA5A, MGAT5, VPS13D, ADPGK, TRRAP, RFX3, CORO1C, EXOC6, P3H2, COMMD10, ZBTB20, AVEN, CCDC186, IRF4, MEF2C, ZNF644, LRCH3, USP24, UBR2, SCYL3, ITCH, CYTH1, STAMBPL1, CBLB, WWOX, PACSIN1, SULF2, TBC1D4, SCAMP5, RAP1GDS1, DUSP5, SLC44A2, ITPR1, CYBB, CUX2, TCF4, MED13L, SEC61A2, GLT1D1, ACSL3, SFT2D2, RBM47, MSL2, NPC1, PRKCB, MYO15B, STX7, ZFAT, DNAJC1, RHEX, PBX3, CMKLR1, AHI1, ADGRG5, OGT, PHEX, ASPH, CD2AP, SLC7A11, DAAM1, CRLF3, KCNH8, UST, PTK2, ATP8A1, CORO7, ZNF521, ZDHHC21, UTRN, ZDHHC17, CHST11, ANKRD36, IQSEC1, DENND5B, RAP1GAP2, MAP4K4, PRKCA, STRBP, DMXL2, GRAMD1B, MYO1E, ZHX2, CLCN5, ATP10A, SLA2, MKLN1, PLXNA4, B4GALT1, CYYR1, CEP128, EPDR1, DIS3L2, PDS5A, ADAM19, MEF2D, TTC7A, PFKFB2, SMC6, COL26A1, SYK, FAM53B, GAB1, LIMD1, SETBP1, RABGAP1L, SETD2, ZMYM2, ST3GAL4, SAMD12, RICTOR, RELL1, TBC1D32, TTC28, LRRK1, ARID2, RMC1, NT5C2, RUNX2, KAT2B, GSK3B, KYNU, PCNX1, DDX6, SLC22A23, FUBP1, LHFPL2, PRIM2, HS3ST3B1, KLF6, WDFY4, SMG7, ANKRD12, ADGRB3, ST3GAL2, MAP3K2, FLNB, SCN9A, CD4, SLC35F3, IGF2R, MAP2K6, ZNRF2, PDE4B, CCDC69, LDLRAD4, APBB1IP, MCC, NIN, ETV6, CHD2, CEACAM21, AUTS2, PHF3, MNAT1, SLC20A1, USP15, RGS7, SLC15A4, MDM4, AFF1, PHACTR1, SLC35A3, LYN, RBMS3, NCOA1, TASP1, TUT4, UBE2W, CDC14A, ERN1, ATM, GLG1, CYFIP2, CLN8, PTPRS, CYTH4, GAB2, FBXW11, POLB, TRAPPC9, XBP1, PHC3, PAG1, PDZRN3, S100PBP, ATF7IP, CA8, DACH1, MAPKAPK2, TLK1, SLC7A5, ANKIB1, CRIM1, GATAD2B, CARD11, RNF149, PTPRM, AZIN2, EPHB1, BTAF1, GEN1, SND1, SLC9A7
Column: Table2.xlsx-Fig_4I_Lubin_et_al-Unnamed_22

Genes (74): AP2A2, RASD1, PPP1R3D, CKAP4, EMP1, PALLD, KCNK10, NGFR, CCND3, BMP2K, TPPP3, CDR2L, DKKL1, L1CAM, TLE1, IL2RB, MOB3B, FAM78B, GPR156, OTOF, CNN3, SLC34A1, CCR2, ZBTB32, GPRC5C, BHLHE22, TEP1, VIM, CD3D, CP, TPCN1, PAQR3, FKBP10, AQP3, RAB3IL1, TIAM2, PTGR1, PLSCR3, ARHGAP23, CD6, CCR1, ANGPT1, S1PR1, STAT5A, ZDHHC15, BCL11B, RPUSD2, TRIM16, DPYSL2, KLF12, FGFR1, GRAMD4, PI16, MICU1, THEMIS, RWDD2A, EDNRB, TTC3, CRIP2, SFXN3, P3H4, ITK, CHIA, PROS1, CYP7B1, UPK1B, CD200R1, PLVAP, CSAD, ALOX5, LMO1, OLR1, C12orf75, LEF1
Column: Table2.xlsx-Fig_4J_Sulczewski_et_al-Unnamed_1

Genes (272): PPP1R16B, TSPAN2, PKIG, SEC24D, SERTAD3, TCF12, OCEL1, IL7R, LAG3, RUBCN, CCR9, RILPL2, ABHD17B, KANSL1L, MAN2A2, TGFBR1, PDZD4, AP1AR, PELI2, SLC27A1, ATP1A3, IRF8, SVIL, GPR171, RAI1, CLEC10A, SEMA4B, ST3GAL6, ABLIM1, LY6D, ADPGK, PHGDH, B3GNT8, RELL1, PTPRCAP, APC, PML, SOCS3, FBXL13, LDLRAD3, TBC1D1, KLK1, RHOBTB2, TBXA2R, RABGAP1L, TXNDC5, DNTT, DNAJC7, SLAMF9, DUSP18, TP53I11, ZC3H12C, ABHD6, HPSE, SLC41A2, SLA2, ADAM11, KHK, RIPOR2, CXXC5, ST8SIA4, CACNA1E, PADI1, ZBTB10, SMC6, ZDHHC14, LIFR, SMIM5, GAS7, FOXR1, GAPT, STOML1, UPB1, NPC1, TM7SF3, TMEM221, CSF2RB, CLEC12A, PNCK, DUSP9, ROBO3, FAM3C, CALCOCO1, TRAM2, P2RY14, EMID1, PTPRS, ROBO2, KLF2, GRHPR, DYRK3, MAGED1, GRN, ENPP4, GALK1, TP53INP1, SH3BP4, GRIA3, CAPN5, ANGPTL7, CEBPA, CD38, NCEH1, DCLRE1C, HS2ST1, SERINC3, PRR5, ARHGAP32, DNAJC13, SPSB2, TUBB2B, NOTCH1, EPHA2, BCR, HSD11B1, TOM1, ADORA3, CD44, PGAM2, ANKRD28, GNG12, XKRX, PHLPP2, WNT10A, FAM43A, CD69, SYNE2, TLR7, INSIG1, BLNK, CTSO, JAKMIP1, FYN, PMEPA1, R3HDM4, MED16, SPIB, ETS1, CD4, DGKD, PTPRF, RPGRIP1, JADE1, NEIL1, TCF4, FADS2, MAN1C1, TRIB1, STAMBPL1, TUBGCP5, MVB12A, SLCO4A1, ARHGEF10, ATP13A2, TRAF4, CDH5, ADIPOR2, WFS1, GNA11, GIMAP6, TEX2, CD8B, SACK1F, SELL, GRM8, KIAA0319L, THEM6, TMEM163, ZNF521, SNX29, MGAT1, MPEG1, GRINA, RGCC, RNASE6, FNDC3B, RALGPS2, RNF122, GNE, LYNX1, IFI44, LDLRAD4, IGF1R, GEM, TRIT1, SERPINH1, PIP5K1C, PPIF, SRGAP3, LRP8, TNFRSF13B, MCTP2, CLCN5, TUBB2A, ATP2B4, BLCAP, CLEC4G, CD28, CIB2, ARHGAP24, PIM2, EDEM2, IKZF2, RPS6KA1, SLC25A12, BTG3, SH2B1, ATP2A1, PACSIN1, INAFM2, CHDH, FCRLA, MZB1, COX6A2, MGST2, MTSS1, FADS3, IRF7, FYB2, HS3ST1, HS3ST3B1, XBP1, CDH1, RUNX2, NCF1, NUDT19, CEP57, SPIN1, N4BP3, IFNAR2, SLF2, SNX18, ATF7IP, EEPD1, OBSCN, SCRN1, SLPI, RAD51B, B3GALNT1, BST2, LEFTY2, SH3BGR, IFNAR1, CDIP1, SLC39A14, CLCN3, RFTN1, CYBB, ATP2A3, RILPL1, GTF2I, CCR5, CXCR3, SERTAD1, CD300C, GPR18, SLC9A1, IRF2BP2, PAQR5, PRKCA, MYZAP, DLL4, SCIMP, PIR, CD164, CEP164, CTSB, DAP, ATP1B1, P2RY13, PLAUR, HVCN1
Column: Table2.xlsx-Fig_4J_Sulczewski_et_al-Unnamed_4

Genes (312): ROBO3, EPHA2, ARHGEF10L, IFNAR2, TMEM63A, CNP, SGCB, NEK6, CDH1, IGF1R, GAPT, DCAF1, RAB33B, PADI1, CLEC12A, SCIMP, AACS, FOXR1, HADH, PRR5, STAMBPL1, ERGIC1, XKRX, ADK, SYTL1, JAKMIP1, S1PR4, PGAM2, EEPD1, CCR5, RUNX2, ATP13A2, SLC41A2, COX6A2, HOXA7, FAM241A, HVCN1, TTC13, P2RY13, ATP1B1, CACNA1E, MSH5, ST3GAL6, SLC25A12, ACSL1, LDLRAD3, CBX6, FYN, MAGED1, CHCHD10, DCTN6, CD300C, THEM6, SEC24D, DUSP28, SLFN11, BCR, GPR155, CIB1, MATN2, TXNIP, P2RY12, DAG1, INSIG1, CXCR3, STK26, PML, LRP8, TBXA2R, SLPI, PLAUR, MOB3C, GNA11, SNX29, WFS1, GAS7, CBX4, MINDY2, PAQR5, RNF122, SERPINH1, SNN, FADS2, HMGN3, SERP1, NTPCR, IDI1, MGST2, LANCL1, SEMA4B, CDH5, NCEH1, IRF1, BTG3, SLC37A2, RAMP1, LYNX1, NOTCH1, GRINA, COBLL1, GPR174, SPNS3, PTPRCAP, PNCK, CLEC4G, UBL7, SCRN1, PMEPA1, ELOVL6, DAP, DNTT, RPGRIP1, MTSS1, MAN1C1, PGLS, PHLPP2, ATP2B4, VPS37A, IRF8, CAPN5, CD69, FDPS, DNAJC7, SPSB2, ANGPTL7, ZDHHC8, CD28, SMIM5, PAFAH1B3, ITSN1, FYB2, RILPL1, FAM3C, DPM3, SPIB, SERINC5, IL7R, CHDH, ATP2A3, CTSB, CAPG, SELL, LGALS4, GNE, RABGAP1L, FDFT1, PTPRF, RASGRP2, TSPYL4, SERINC3, SPACA9, TPP1, IGSF9, PDZD4, SLA2, RASA3, TNFRSF13B, PKIG, DHCR7, TYROBP, ZCCHC24, TCF12, TMEM163, CMTM7, PIR, ECH1, TCF7L2, CLYBL, ARID3A, BLNK, MANF, RAC2, GRM8, LGALS1, ATP2A1, GRHPR, SNX18, XBP1, ARHGAP24, OBSCN, TOM1, CALCOCO1, PADI2, GALK1, SRGAP3, ORMDL3, FAM43A, ABHD17B, SLAMF9, NET1, FAM117A, MMGT1, LEFTY2, CDS1, SLCO4A1, GNG12, CNPY2, IL12A, CTSW, MAN2A2, ZDHHC14, CLCN5, RHOQ, ETHE1, LACTB2, TMEM86A, USP20, BST2, TMEM221, KHK, FCRLA, CSF2RB, ZDHHC13, PRDX5, LIFR, ABHD15, N4BP3, DUSP7, CARD11, CLEC10A, ABLIM1, GRN, SLAMF6, MFSD12, ADORA3, CD164, FHIT, PELI2, PPP1R16B, GNA15, RNASE6, CIB2, TEX2, KLK1, STOML1, CCR9, SH3BGR, CDIP1, HSD11B1, CTNNBL1, GIMAP6, NRP1, PLS3, TGFBR1, MYB, GNPTG, PRKCA, NFE2L3, PRKAG2, HMGCS2, SLC39A14, RHNO1, FBXL13, OSTM1, SLC27A1, TLR7, UPB1, PON3, GPR162, DLL4, RGS18, TUBGCP5, PDGFA, TXNDC5, RFTN1, B3GNT8, NUDT19, TP53I11, CD200, RAD51B, RELL1, TESPA1, EVI5, R3HDM4, P2RY14, B3GALNT1, SQLE, PLD4, SCAP, PTPRS, MCTP2, NAV2, BLVRB, PACSIN1, CD4, MGAT1, RPIA, PPIF, RALGPS1, TCF4, CTSO, RAD52, KDM1B, CREB3L2, EMID1, MSMO1, PHGDH, AFF3, ZFYVE21, LDLRAD4, HS3ST1, LY6D, FADS3, MVB12A, TIFA, INAFM2, PIK3IP1, MZB1, INPP4A, ETS1, NPC1, CXXC5
Column: Table2.xlsx-Fig_4J_Sulczewski_et_al-Unnamed_7

Genes (145): GGH, SLC31A2, STARD4, CD48, ZNF467, TAX1BP3, NFKBIZ, RARA, MILR1, CYSLTR1, LGALS3, CX3CR1, PDLIM1, CSF1R, ACOT9, ZBTB32, SNX21, ANXA2, TNFSF9, SMPDL3A, IER2, PLPP2, SCARB1, LRRFIP2, PROS1, PTPRO, TLR2, WLS, TMEM238, MVD, NOTCH2, MAP4K1, MCUB, PEPD, DUSP2, RARG, FCER1G, EIF4E3, TSPAN17, CEBPD, ATIC, ARHGEF18, GCNT2, TF, DEF6, SLK, CCR2, TPPP3, CAPN2, AK8, EHD4, RYR1, KCNE3, IGSF8, ADORA2B, TPCN1, DPYSL2, FGFR1, ENO1, CCND3, RASGRP4, LYZ, HPGD, VIM, LMO1, RBPMS, ICAM1, SIGMAR1, PRR7, RUNX1, BORCS6, BACH2, KCNN4, HIVEP2, ADD3, CD14, CDKN1A, CYP4F3, TLE1, FGD2, NKIRAS2, BIN1, PID1, STAT5A, MGST3, CAMKK2, S100A4, BCL3, CKS2, AP2A2, ELMO2, APOD, YBX3, PLEC, LDLR, ANXA1, SIKE1, KLRK1, DBI, ACAA2, DDIT4, ANXA5, PRKX, STXBP6, VAT1, CD300C, VCL, S100A10, EMILIN2, CTNNA1, S100A6, CRIP2, ZYX, FLNA, GLIPR2, RRAS, EMB, COX6B2, FCGRT, L1CAM, CDKN2D, TSPO, IL13RA1, NFKBIA, HEXB, MARCKSL1, RIN3, SEMA4A, FKBP1B, TMC6, CD200R1, CCR1, MNDA, MCL1, ACER3, ITGB7, RASGRP2, COL23A1, TEP1, TNIP3, PNP, NCF2, RACGAP1, MOB3B, FRMD8
Column: Table2.xlsx-Fig_4J_Sulczewski_et_al-Unnamed_10

Genes (44): B4GALT6, CCR1, CHIA, KNOP1, ANXA5, MTHFS, DAB2, SLAMF7, CD8A, DDIT4, CD200R1, MARVELD1, IL13RA1, L1CAM, CADM3, PLK2, REM1, TMEM176B, CYP7B1, CX3CR1, NME4, GSR, IL6ST, LRRK2, S100A4, HEXB, SMPDL3A, LTA4H, KLRD1, CELF4, NFKB1, RGL1, IL4I1, CIITA, STARD5, MATK, MICU1, AKR7A2, IDH2, CSF1R, CYB5R3, CFP, IL16, PTCD2
Column: Table2.xlsx-Fig_4J_Sulczewski_et_al-Unnamed_13

Genes (109): FGL2, DAB2IP, TRPS1, UBE2E2, ARAP2, NR4A2, TBC1D4, ARL4C, ASB2, IGSF6, PLK3, APP, HCK, PTPN22, S100A4, COTL1, BTG2, PNPO, PTGS2, PPP1R14A, ABHD12, MAN1A1, ACOT7, HAVCR2, LCP2, ATF3, CHN2, PMAIP1, CD83, ASAP1, ELMO1, ST8SIA6, HSD17B4, MDH2, RGS2, B4GALT6, KCNIP3, EGR3, DSCAM, PEAK1, RINL, SNX20, KLF4, PGLYRP1, HAUS8, THEMIS2, SPINT1, LRRC25, MAPKAPK3, TMEM51, NEURL3, PTGER3, RASGEF1B, NPL, ISG20, RGS1, NLRP3, NCF2, GPR141, ADAP1, FOSL2, MYO1B, MMP12, ANKH, TGM2, CSF1R, LTB, ISG15, RAB37, RNF149, BBS9, LIMD2, STAP1, SAT1, MARVELD1, KRT80, CD80, DTX1, MAPK14, LPCAT2, CCRL2, GGCT, BEX4, MALT1, EGR1, SULF2, ADGRL3, GPR35, AP1S2, IL1R2, SASH1, EGR2, PIM3, GPR34, RTN1, BCL2A1, SLC25A33, FFAR2, ACP5, RGS12, HIC1, PLA2G7, CD86, AVPI1, DUSP1, LYSMD2, CD22, TMEM176B, TGFBI
Column: Table2.xlsx-Fig_4J_Sulczewski_et_al-Unnamed_16

Genes (151): NLRP3, CD86, FRMD5, EPS8, NRM, MAN1A1, DTX1, DAB2IP, CCRL2, CADM3, STK32C, PIK3R1, AVPI1, ACTR1B, GSTO1, FOSL2, RGS2, ADAM23, ARL4C, TIPARP, GGT5, TBC1D4, PGLYRP1, KIT, MALT1, STAT4, EGR3, PRKCB, ELMO1, STK40, ESAM, CASS4, SLC14A1, IL1R2, FFAR2, RGS12, ACOT7, NR4A2, CHKA, CHN2, RNF149, LTA4H, ST8SIA6, MAFF, SLC6A13, MCM3, HMGB2, LIMD2, EGR1, CTNND2, ARAP2, NPL, LCP2, ARHGEF2, DYM, CEP63, GSG1, SLC46A3, GMNN, ISG15, MDH2, HIC1, HAUS8, APP, TGM2, PTGER3, FLNB, MCM6, PLXNC1, CSNK1G3, TMEM51, RASGEF1B, PCNA, PTGS2, KCNIP3, MICAL3, GPR141, CD83, CHST10, STAP1, NEURL3, ADGRL3, HAVCR2, ANPEP, MAP3K14, PGLYRP2, COTL1, CEP83, LYSMD2, SLC12A2, TMEM131, TIPIN, MMP12, RTN1, KNOP1, SPINT1, REL, MED21, PXDC1, CD274, BBS9, LTB, BEX4, NDEL1, MREG, NR4A3, SPECC1, ASB2, FLVCR1, CRTC3, THEMIS2, GPR35, RGS1, BCL2A1, HCK, B4GALT6, MARVELD1, FCRL1, UBE2E2, IFRD1, S100A11, SPI1, VEGFA, PLK3, SULF2, ELK3, IGSF6, CD80, DSCAM, SAT1, PPP1R14A, SNX20, CHD3, CSRP1, RRAD, AGPAT4, MYO1B, CYLD, PIM3, RELB, RRM1, PTPN22, SASH1, NAV1, ADAP1, TRPS1, ACP5, LPCAT2, S100A4, SLC25A33, TMEM131L
Column: Table2.xlsx-Fig_4J_Sulczewski_et_al-Unnamed_19

Genes (305): EEF1B2, GFPT1, SERPINB2, PPP1R12B, LIMA1, NUDT9, HAVCR2, TTC7B, ZNF367, PPFIBP1, FLT1, HFE, EEFSEC, CADM1, CBR3, TMTC3, ARPIN, PLIN2, SYCP3, CHSY1, CPD, ITGA8, INPP1, TMEM131, TRABD2B, PLEKHA5, CYB5R1, ACOX3, SERPINB8, ARSB, XCR1, PLBD1, WDFY4, S100A1, EFR3A, RGS2, SNX22, CDK14, PRKAR2A, LYZ, HSD17B11, TIFAB, PAK1, CYSTM1, STK39, OLFM1, UBASH3B, MAN2B1, ARHGAP18, ATP2A2, SEMA4A, DKK3, PIK3C2A, CD8A, HEPACAM2, PDIA5, TRIO, ATP6V0A2, CKB, GUSB, USP22, CDC25A, HK3, PDE1B, ZNF366, CXCL9, AIF1, LGALS3, CLIC4, STX17, MET, MAP4K5, UBFD1, APH1B, CD1D, PDE8A, MOSPD2, EGR3, PDLIM5, OSBPL3, ARRB1, PDLIM7, NR4A2, MAP3K20, PIANP, HPS3, TRPM2, TXNDC16, CD81, PPA1, DOCK5, LRRC1, BATF3, RNF144B, PLCE1, TIAM1, DPY19L1, SLC16A6, IGF2R, ECE1, CREG1, EXTL3, NAAA, PRR5L, RBPJ, SNX8, TBXAS1, ITGAE, LRRC3, ASAP2, LAPTM4B, SLC25A26, LY75, SULT1A3, KLF3, PLCB4, HABP4, CST3, MYO9A, ENDOD1, GCSAM, EPB41, SYNRG, HTR7, DYNLT1, LIPA, ALMS1, ST6GAL1, ARHGAP31, CDC14A, C2CD2L, MLLT3, AFF1, SLC11A1, TSPAN33, ZDHHC23, TLR3, SHTN1, PRELID2, CD24, AGPAT3, RALB, SDC3, LSR, ARL5B, EFHD2, SEMA4F, POLR1A, ST3GAL5, TSSC4, CAMK1D, FNBP1, ITGA1, MINDY3, FBXO4, MAP2K6, GDPD5, FMNL2, MFSD6, TRAFD1, GLRX, ILDR1, RALA, CCSER1, PROSER2, SLC67A1, LPAR6, ARAP1, FNDC5, SLAMF8, PARP12, GOT1, DNASE1L3, BCL2A1, TRIM35, GALNT7, RAB19, SERPINF1, LARP1B, VWF, LACC1, GATM, TNFAIP2, ADRB2, GPR34, ATP2B1, DENND1B, PPT2, SH3PXD2B, HELLS, SIPA1L3, LRRK2, EVL, ITPRIPL1, FNIP2, CHAC1, FZD1, CNR2, ARHGAP42, PFKP, GPR4, NAGA, SERPINB9, AP1S3, JDP2, ACTN1, OCSTAMP, ARL6, IPCEF1, ZBTB46, MCTP1, ITPRIPL2, DBN1, MPZL2, TSHZ1, PID1, SMAGP, PPT1, NR4A3, TGFBI, ANPEP, GALC, NCK2, NCOA7, DYNLL2, TM9SF2, PHF11, SLC4A7, ELAC2, MTMR4, FNDC7, ID2, P3H2, TBC1D9, MS4A1, ARMC8, RNF150, CPQ, EPS8, EGR2, SDAD1, RAB7B, PI4K2A, TMEFF1, SNX24, PLEKHO2, CLEC1B, FGD6, ARID3B, GALNT10, SH3BP1, ACVRL1, FRMD4B, RAB11FIP4, ADAM8, DLGAP4, FAM168A, ARIH2, AHR, SERPINB6, C8orf88, TUBB6, FCHSD2, RASGRP3, FGL2, QPCT, PSAP, FUCA1, UNC119B, CASP6, MYOF, SPINT1, PKIB, TTC39B, C1orf54, ESYT2, IFNGR1, HOMER2, DAPK1, PPEF2, PRKAB2, MNDA, PITPNM1, PPFIBP2, LPIN1, TTC39A, LTBP2, CD9, ADCY4, CD207, PIK3CB, CPEB2, CYB5A, SGMS1, PLPP1, PTGIS, SLC25A20, SLC8B1, GPR65, SLCO3A1, TM6SF1, TXNDC15, ZFYVE9, STARD3NL, CTDP1
Column: Table2.xlsx-Fig_4J_Sulczewski_et_al-Unnamed_22

Genes (522): ZNF366, SDF2L1, UBASH3B, VASH1, MRI1, TG, TRIM55, TOR3A, SERPINE1, GDPD5, MED7, DNAJC15, ATG16L1, DNAH8, EVL, ITPRIPL2, BCL9, GRAMD1C, WDFY4, ATRIP, LRFN4, SPIRE1, CLEC2L, MRPL44, GNA15, MICAL3, HDHD5, GCNT1, SIAH1, IFNGR1, ZFYVE19, NPM3, BATF3, HS3ST1, TUFM, B3GALT1, LRRC18, TSPAN15, CTTNBP2, FNIP2, MELK, CHST10, GINS3, PGAP6, DDR2, ITPRIPL1, ECHDC2, TKFC, STMN1, UBIAD1, PTPRE, TIMD4, SCARB1, NUP62, CLDN15, SOX13, ZNF396, C20orf96, PIK3CG, RTL6, UQCC5, PSMB8, ME1, HMGA1, TICAM1, TOX, DENND1B, PRX, CACNA1S, MFNG, PPM1M, NEBL, DMC1, GPR35, DDAH2, LRRC1, KLC4, GATA4, FAM167A, SLC66A2, TIAM2, PIP4K2C, SAMD12, CARM1, ASNS, PSRC1, P4HTM, LDLRAD4, EEFSEC, PRKCQ, CARMIL1, DNASE1L3, SEPTIN9, RALA, CHLSN, ACTG1, CHADL, PARD6B, ZNF385A, KIF1C, ENGASE, HSPBP1, KLRG1, NTNG1, SCIMP, PITPNA, SERPINB7, EXO1, NPFFR1, RAB7B, SMC1B, NXNL2, PAFAH1B3, HSBP1L1, MGST3, CD226, UBN2, NYNRIN, DGKA, LMNB2, CCDC149, PYCR3, BLOC1S1, CD34, DSG2, SRI, DUOX1, CNRIP1, ZBTB32, AQP11, MDK, ACTG2, ALDOC, TAP1, GNAI1, CDK2AP2, LZTS2, PHLPP1, DPCD, CFAP61, FZD6, SLC27A6, MAP3K10, CTU2, NSMAF, HIP1R, WIF1, GSTO1, FAM219B, KDM8, PLA2G12A, CMTM4, SETBP1, CHRM3, POGLUT2, SPMIP1, OMG, PEAK3, PLXNB1, ACSF3, IDH2, FBL, PATJ, ID3, POLD2, PPA1, USP18, MEX3B, SCUBE1, AKT3, GRINA, AIG1, GRAP2, DEUP1, PPP1R14A, ABAT, SALL2, VCAM1, SLC6A12, FARS2, METTL27, AK1, B9D1, CFI, BAIAP2L1, SNX3, MACROD1, CBLN3, SLC35F2, UCK2, MYO18B, ZDHHC23, E2F1, TMEM120B, ATF5, SEMA4A, MYCBPAP, AP3S2, APIP, LMNTD2, CAMTA1, IFT43, MRPL48, SAV1, DUSP10, ABL2, TSPAN11, GABRA3, ITGA9, COA4, BRI3BP, RUVBL1, NCAPG2, DOCK5, FCRL1, TIGIT, TADA3, CCR8, RNH1, KLC2, HDAC7, MPEG1, TUBB6, TMEM177, NCAPH, LCAT, CLEC12B, HAVCR2, CORO1A, DCPS, ANXA9, NCDN, NEU3, TYMS, STX2, DBNL, ST3GAL5, RHPN2, ABHD11, ADCY3, PAQR8, ST18, CENPP, PTDSS2, SSR1, BLK, ANPEP, TBC1D22B, GRHPR, GPR141, ZBED2, WDR18, TNK1, EHF, ZSCAN25, TCP11L1, FBXO15, CUL7, PHACTR4, ATP6V0A2, MRPS25, MST1R, SH3BP1, TMEM178A, NAA40, ACACA, PTP4A3, RPUSD3, NCEH1, ENOSF1, YKT6, PRTFDC1, VCP, GNRH1, SLC48A1, MST1, ANKDD1A, CAMK2G, TIMM22, TRAF1, NAA80, MSRB3, ARHGAP18, MGAT3, CHST14, XCR1, MTARC1, ENAH, ATP5MC1, ZMYND15, NARS2, BAIAP2L2, ANKRD31, SLC25A17, RAMP3, KCTD7, DHRS13, CDT1, IL21R, BCAP31, AGTPBP1, HPDL, SLAMF7, FBXO6, TAP2, SH3GL1, NAXE, PLEKHA7, MTMR11, ANKRD37, USP6NL, METTL26, ENTPD4, GPR27, TMEM40, CALM3, PSMB10, LYRM4, CACNA2D1, DNAH10, CNNM4, NANS, SELENOI, GNA14, TMEM131L, LHPP, LDHD, HAPLN4, MTMR1, FHOD1, KIF26B, DECR2, AFDN, CCDC154, RHEBL1, LGALS1, VPS28, PALM2AKAP2, CHCHD5, ANGEL1, GTF3C1, ITGA1, SPINDOC, CCDC102A, OGN, PNPO, TPD52, TLN2, ARHGAP22, GLO1, FAM78A, LHFPL2, ST14, PI4K2A, DCAKD, CLNK, FMC1, PSME2, SRGAP3, CELSR2, GCSAM, NOA1, VPS26B, SLC25A4, MVB12B, ITSN2, CEL, MRPL28, ZNF827, EBI3, ZNF652, NDE1, MAPKBP1, MPZL3, PACS1, CTLA4, KIAA1549, KIFC2, MVK, ACY1, TCTN2, ARL4C, SIRAL2, XIRP2, C1orf122, NR1D1, PIF1, B4GAT1, SCLY, DPH1, KLHDC8B, CIB2, FPGS, TTLL4, LRRK1, TRABD2B, WDR59, ACE, LRATD2, IGSF1, MYOCD, LRRC32, HPS4, KIF5A, ACOT7, SCIN, UPK3A, GHDC, NEURL1, PPP2R5B, FAR2, ITPR3, QTGAL, C1QBP, PAWR, NISCH, RPTOR, ANK1, COQ8A, ECM2, CDR2L, PSMB9, PTPMT1, TMEM132A, RPS19BP1, NRAP, TMEM9, MTFR2, ANKRD39, ABCC5, ECHS1, SLC9A9, SH2D3A, ITGA2, SCN8A, SNX22, FOXRED2, HPSE2, THOP1, SLC2A8, ESYT3, SLC25A25, LPAR5, ITIH5, GALE, SNRPA, VOPP1, STIMATE, BSPRY, STX3, RIMS2, PHGDH, SLC4A8, TRABD, APBB2, GFUS, BAHCC1, CBR3, DOCK9, FER1L5, SPECC1L, GARIN3, QTMAN, CAMK1D, AK8, TIMELESS, ALAD, MFGE8, RFTN1, PKP4, OPLAH, TCTN3, SPINT1, KCTD9, SCNN1B, NLRP6, OSGIN2, TBC1D10C, ANKRD23, ODF2, ATP10D, RHOU, NCS1, LSM7, CCDC57, TRAPPC6A, ATP9A, HYAL3, BCL6, WNK2, LRRFIP2, LURAP1, ARL16, FFAR4, PRR5L, LMAN2L, KCNA3, ANKRD6, PDE9A, GUCY2C, MAP7, CCDC92, CLEC1A, PRKX, SPR, HIPK4, ICA1, TTC28, MARVELD3, SLC25A22, MAN2C1, GOT2, GMDS, MFHAS1, SLC6A8, C11orf97, ZDHHC8, CADM1, MRPL51, CEP131, BACC1, FCHSD2
Column: Table2.xlsx-Supp_Fig_7C-D_Baillou_et_al-Porcine_dendritic_cell_subset_gene_signatures_from_the_present_study_see_Supp_Data_1_and_3_converted_to_human_gene_names_or_Ensembl_ID

Genes (545): BATF3, ST3GAL5, TICAM1, MTFR2, PEMT, HPSE2, PLA2G12A, ECHS1, NCS1, KCTD7, METTL27, UCK2, DNAH10, NR1D1, NINL, FER1L5, LMNTD2, ZNF385A, ST14, ICA1, MZT2B, SRGAP3, SLC48A1, RPUSD3, CNRIP1, TUBB6, MST1R, STIMATE, LRRC1, ZBED2, BAHCC1, CACNA1S, CEP131, TSPAN15, TMEM177, GRHPR, CCDC149, PSMB10, GNA15, SERPINB7, NCDN, TIAM2, ANGEL1, C20orf96, MTMR11, PI4K2A, TRABD2B, NEU3, GMDS, KIF26B, OGN, ZFYVE19, ZDHHC23, LCAT, HSPBP1, PACS1, NAA80, CDR2L, ALDOC, C1orf122, PPM1M, ACY1, BLK, MPZL3, GARIN3, ANKRD37, NPFFR1, WDFY4, ABCC5, SPINDOC, CBR3, LRFN4, GRINA, CIB2, C11orf97, FAR2, MAPKBP1, NSMAF, GRAP2, CCDC154, BAIAP2L1, PRUNE2, PSRC1, DENND1B, GTF3C1, LRATD2, DCAF4, BRI3BP, SLAMF7, TMEM131L, SAV1, MED7, SLC9A9, BASP1, TOR3A, SMC1B, GSTO1, FBXO6, VPS28, PSMB8, GPR141, GBP6, MEX3B, TUFM, CALM3, ST18, ACOT7, ANPEP, CLEC2L, MAP3K10, LRRFIP2, ENTPD4, PDE9A, ZMYND15, WDR59, MYCBPAP, ACE, MSRB3, MRPL48, ATP9A, FCHSD2, ANK3, HPDL, TRIM55, VOPP1, SALL2, PHGDH, VASH1, ITGA1, CCDC92, AGTPBP1, SNX3, EEFSEC, TRAPPC6A, SPECC1L, IGSF1, OSGIN2, TCTN2, ARL16, METTL26, ANKRD6, ITPR3, BCAP31, DUSP10, MRPL44, ZNF827, ARHGAP18, FMC1, CLEC12B, TOX, ODF2, QTMAN, FAM219B, ANKRD31, CD226, CADM1, FFAR4, TSPAN11, PAWR, UPK3A, NARS2, CCDC57, MRPS25, FARS2, DDAH2, NISCH, SLC7A6, SH3BP1, SRI, CEL, ABL2, ZBTB32, AP3S2, PTPMT1, PAFAH1B3, SH2D3A, PKP4, TIMD4, SCIMP, FAM167A, LDHD, EXO1, IFNGR1, ID3, ITGA9, NANS, SELENOI, ATG16L1, ADCY3, LMAN2L, LURAP1, DDR2, HS3ST1, SPIRE1, FAM228A, TIMELESS, SCLY, ZNF396, ANKDD1A, USP18, PTDSS2, LRRK1, TADA3, SYNE1, DECR2, UBIAD1, ATP5MC1, HPS4, VPS26B, SIAH1, LRRC18, MELK, CHST14, KCNA3, OMG, PAQR8, CAMK2G, UQCC5, RPTOR, TRABD, NOA1, HSBP1L1, EBI3, SCN8A, GPT, HAVCR1, QTGAL, NAA40, USP6NL, CAMTA1, SLC25A17, APRT, ECM2, ACTG1, HDHD5, TMEM9, NYNRIN, TAP1, ANKRD39, HYAL3, PNPO, PSME2, TMEM40, PITPNA, LHFPL2, ITPRIPL1, GFUS, UBN2, LMNB2, PALM2AKAP2, SNX22, MGST3, CFAP61, FOXRED2, ABAT, SPR, FAM78A, MPEG1, SH3GL1, FZD6, BCL9, YKT6, PHLPP1, PGAP6, KCTD9, NPM3, EVL, CDK2AP2, CLDN15, CMTM4, P4HTM, HDAC7, NCAPH, DHRS13, MACROD1, NEURL1, IFT43, TAP2, TCP11L1, CCR8, CUL7, ENGASE, DGCR6, MUC20, THOP1, LHPP, ENOSF1, NCEH1, CELSR2, DNASE1L3, MAP7, BAIAP2L2, DBNL, FBL, PSMB9, VCAM1, ITGA2, MFHAS1, MFNG, KDM8, MDK, ATP6V0A2, RALA, PLEKHA7, BLOC1S1, RHEBL1, GUCY2C, HAVCR2, NCAPG2, BCL6, APBB2, LZTS2, PRKCQ, MTARC1, PIK3CG, MYOCD, STMN1, SDF2L1, SETBP1, TMEM120B, EHF, RPS19BP1, SCARB1, POLD2, ACTG2, HMGA1, NUP62, E2F1, GATA4, CCDC30, PRTFDC1, LPAR5, TIGIT, PIF1, RNH1, ABHD11, SLC27A6, LGALS1, GNRH1, PRKX, MICAL3, TTLL4, SCIN, PTPRE, XIRP2, RGS3, R3HCC1, C1QBP, CD34, AQP11, GHDC, PPP2R5B, DNAH8, NAXE, B3GALT1, FNIP2, ZNF366, RUVBL1, CHADL, KIAA1549, KLHDC8B, GABRA3, ANK1, SCUBE1, CHRM3, AIG1, WDR18, SLC66A2, ITSN2, ME1, SLC25A22, TTC28, CAMK1D, MVK, ARHGAP22, SEMA4A, MRPL28, CLNK, GNA14, WIF1, ANXA9, TMEM132A, PRR5L, RAB7B, KLC2, TMEM178A, SPMIP1, SIRAL2, CLEC1A, NDE1, CTU2, CARM1, KIF1C, ACSF3, CHST10, RHOU, ZDHHC8, POGLUT2, NRAP, ASNS, LSM7, TBC1D10C, PRX, IL21R, KIF5A, OPLAH, SLC35F2, HIP1R, TIMM22, KIFC2, SERPINE1, SEPTIN9, SLC2A8, GCSAM, GDPD5, MRI1, AK1, MVB12B, GCNT1, GRAMD1C, SLC6A8, SLC4A8, MFGE8, ATP10D, GNAI1, GPR35, DGKA, ITPRIPL2, ATRIP, ACACA, DCPS, DPCD, CHCHD5, PPA1, NTNG1, GPR27, PHACTR4, TLN2, DPH1, FPGS, MYO18B, CFI, NEBL, SNRPA, CNNM4, TNK1, MGAT3, COQ8A, GINS3, ARL4C, CHLSN, DUOX1, PLXNB1, GREP1, HAPLN4, DOCK9, AKT3, SAMD12, COA4, TPD52, CORO1A, TBC1D22B, FCRL1, ALAD, GLO1, CHST6, CACNA2D1, SLC25A4, BACC1, VCP, DMC1, ZNF652, NXNL2, STX2, CCDC102A, ANKRD23, FBXO15, FHOD1, SOX13, PTP4A3, TRAF1, CBLN3, CTTNBP2, RIMS2, CDT1, PIP4K2C, TCTN3, GOT2, SLC25A25, SLC6A12, UBASH3B, MTMR1, ENAH, DCAKD, SCNN1B, MRPS17, GALE, ECHDC2, RTL6, DEUP1, DNAJC15, PPP1R14A, TG, PEAK3, SSR1, MRPL51, ZSCAN25, MARVELD3, KLC4, NLRP6, AQP12B, MAN2C1, TKFC, LYRM4, PATJ, BSPRY, ATF5, PARD6B, IDH2, B9D1, HIPK4, CENPP, WNK2, SPINT1, RHPN2, B4GAT1, RFTN1, CTLA4, PYCR3, XCR1, CARMIL1, TYMS, MST1, KLRG1, AFDN, DOCK5, ITIH5, DSG2, ESYT3, STX3, LDLRAD4, APIP, LRRC32, RAMP3, AK8
Column: Table2.xlsx-Supp_Fig_7C-D_Baillou_et_al-Unnamed_1

Genes (44): SCN2B, MYOF, HTR7, SIRAL1, PDE4C, PDGFB, NUBP1, ADGRG6, IFI30, AVPI1, CRYBG1, ZMYND10, GSN, CLEC4F, STYXL1, DLEC1, ZFPM1, MORC4, DUSP16, OTOF, RBPJ, CADM1, CD34, MET, HR, SERPINF2, NOTCH4, FCRLB, GGCT, CCR6, POU2F2, KCNA3, SEMA3F, ABCA6, HIVEP2, MAML3, CCDC134, DNAH5, THBS2, MPZL1, CEP43, HEG1, BMF, CEACAM16
Column: Table2.xlsx-Supp_Fig_7C-D_Baillou_et_al-Unnamed_3

Genes (48): CCR6, HR, CEACAM16, DNAH5, RBPJ, NUBP1, CADM1, NOTCH4, PDE4C, KCNA3, SERPINF2, AVPI1, SEMA3F, PDGFB, MYOF, CCDC134, HIVEP2, STYXL1, DUSP16, SCN2B, HEG1, OTOF, PBX1, ZMYND10, MET, THBS2, GGCT, MAML3, ZFPM1, CRYBG1, POU2F2, ICOSLG, FCRLB, IFI30, CD34, ARHGEF9, HTR7, GSN, SIRAL1, CLEC4F, ABCA6, DLEC1, FCGR2B, BMF, CEP43, MPZL1, ADGRG6, MORC4
Column: Table2.xlsx-Supp_Fig_7C-D_Baillou_et_al-Unnamed_4

Genes (576): SLC39A14, FAM43A, CKM, SNX21, SLF1, GMFB, PRSS23, SYTL3, KBTBD3, SMC2, ANKRD55, HSPG2, USP45, VASH2, LGR6, PTS, NDUFA5, ARL3, CNIH3, TM4SF20, GLS, RNF39, KLHDC1, TERF1, PRRT1B, BBS5, PCSK4, GATA2, EFNB1, ENPP1, SPATA2L, AQP3, NIBAN3, HES4, ZNF25, NDUFAF8, GPRC5C, EPHB4, FAM133B, IGFALS, SOD3, HEYL, RBL1, MINDY2, MTTP, CAMKK2, FAM171A2, BMPR1B, STOM, ARL2BP, DCHS2, EPS8L1, RYBP, GIPR, GBX1, DAAM2, TTYH1, DNAI1, GIMD1, PLEKHA4, SGO2, COL5A1, CYP2R1, ATP1A4, TMEM45B, ZSWIM3, RABL3, ZNF248, SLC35A3, SLC39A4, SAMHD1, ZNF829, TMEM160, DR1, MME, CASD1, TLDC2, PLEKHA5, RASGRF1, INAVA, C1QTNF1, PAQR5, DSEL, TMEM168, ZC2HC1A, TMEM82, SETDB2, JAM2, MBTD1, ANO9, FLT1, C20orf204, SLC38A9, SCX, EFNB2, PSD2, TONSL, CXCR5, DSE, MIS18BP1, CACNA2D2, CMTR2, MCOLN2, SREK1IP1, RORC, OIP5, CRLS1, DYNC2I1, DTX1, ADGRB1, FBLIM1, P2RX5, GDF11, ZNF197, CD164L2, SDR42E2, NAA50, MAP3K6, IL18, SLC30A4, RAB27B, CCR10, PRC1, ZNF711, ZBTB7C, TMEM33, ZFHX2, RHEX, PODXL2, H2AX, CATSPERH, ANKDD1B, ZAN, SEMA4F, BMERB1, TBL1XR1, FRS2, TPX2, PLXNA4, KIRREL3, SERPINE3, PBK, COBLL1, AKAP19, EIF5A2, ZNF770, PDGFA, ELOVL7, BLOC1S6, IER5, RRAD, RPRD1A, ZNF713, EML2, LINGO4, SPOCK2, NALF2, TCEA3, DRC7, UCK1, COL4A4, FCRL4, ADAM11, FZD7, SYT14, MMP9, EFCAB10, WDR89, DEDD2, EPOP, TMEM38B, TRPM4, TMPRSS11E, ZBTB16, KIF3A, GRK4, PCLAF, CDON, PHYHD1, PPM1E, GCNT4, CREB3L1, RNF144A, SLC9A1, OAZ3, SAMD5, RAP1GAP2, NCKAP1, BRIP1, SLC4A10, SMIM5, SLC22A4, PEAR1, EIF4E, MGP, TAX1BP3, PET117, FZD5, XKRX, SP7, ZNF570, TMEM233, AOX1, HS3ST6, ABCC3, FGB, KIF11, IRAK1BP1, PKD1, TAL1, MEIKIN, HOXB3, ATP4A, DUSP19, LRTM2, CLIC4, CYB5R4, CCDC178, SCOC, FOXD2, ENHO, ZDHHC14, ACSL6, CRIM1, SKA2, ZC3H8, SPSB4, TERT, ZNF891, PTK7, CACNA2D4, TYRO3, TDRD1, LRRC8B, SLC44A1, CMTM5, CACNB3, SPC24, WNT2B, CAPN9, CARNMT1, TUG1, NIPAL1, UBE2C, VCL, SOCS5, SPATA1, BYSL, HCN2, RORA, DIPK2A, RAP1GAP, HYCC1, IL4I1, ZNF892, CNGA1, MAGI2, TNFRSF13C, TYW5, VAV2, ZSWIM2, ADAMTS10, CREB1, ZSWIM9, RFLNB, LRRC8E, SLC25A47, CENPH, TJP3, GTF2A1, PRRT2, GPR82, F12, LIN7C, DNAAF11, MXD3, DNAL1, TNNC2, SDHAF4, CCDC85B, TSPAN18, EMB, MCF2L2, IL2RA, GRK5, TMC4, CCNB1IP1, GUCY1B1, KCTD12, CDC42BPG, FANCA, YEATS4, TIPE2, NTRK1, MND1, TRIM58, GPR32, CAPG, MTBP, CAMK2B, DAB2IP, HDC, JRKL, UBE2D1, LRRCC1, LYRM7, OTUD7B, TTC9, BACH2, C9orf85, SLC1A4, ADD3, ERI2, TMEM220, PTPRB, ANKRD34A, KCTD16, CIAO3, MR1, CD6, MAPK15, RUNX2, FAM227A, WDR35, COL4A3, GPR3, C13orf46, ERBB2, CENPK, CABCOCO1, TP53I11, PRIM1, TSPAN6, NFKB1, TNNI2, CDH24, THTPA, STAT5A, OSBPL8, CCDC39, CNTNAP1, LTBP3, TMEM106B, SPMIP7, ADIPOQ, BBS7, SULF1, EHD1, TCN1, TTC22, ITGB3, ZNF367, SPC25, PCDH7, TMCC3, IGSF3, KANK2, NDRG1, EGFL8, TSTD1, ZNF529, MTA3, SHCBP1, POLE2, ZBED5, TOP2A, G2E3, ACTR6, MAPK12, TPM1, SLC22A17, PRNP, SLC9A3, CCND1, IMMP2L, HMMR, SSX2IP, LOXL3, CD69, LRIF1, DNPH1, ETNK1, NR4A3, CDC42EP2, TTC33, WDHD1, ADGRG3, PKD2L2, MICU3, ETFRF1, GNAZ, DNAI2, NRP1, TIA1, INAFM2, SORBS1, PPFIA4, STAG3, HABP4, ADCY6, LACTB2, PLA2R1, FAM133A, FGFR3, ZNF300, TC2N, SYT3, GZMK, MMS22L, NUSAP1, TMEM150C, ST3GAL6, EXPH5, ZNF260, ZNF382, IDO1, ARLN, SLC38A4, SLCO4C1, FAM228B, CDKN3, FOXF1, PDC, PGBD5, PYGM, MYT1L, C2orf69, CD200, PKIA, MMP11, APLF, ARHGAP29, ZNF383, DPEP1, BUB1B, ABCA4, TSPEAR, ETNPPL, NXN, OXCT1, RAI1, MINPP1, MORN2, TSNAX, KCNIP3, SOCS4, EIF1AX, OCIAD2, ASPA, MN1, CETN3, LRRD1, BMPR1A, GARIN5A, CLIC5, UHMK1, VWA1, ITGAV, MAD2L1, SLC25A34, E2F5, ZMAT3, TSLIG3B, HLF, TMEM81, MYOG, MAPK11, DHRS4, EML1, GIPC2, DBN1, SPTSSA, ADAM12, BHLHA15, ANKRD42, APOBEC2, COL13A1, HRH4, ARL5A, VSIG10, FANCM, SGTB, MEIOC, ZNF555, ZFP92, CD247, APOLD1, KLF8, ZBTB46, SLAIN1, CSPG4, IGF1R, RPP38, TPMT, FCMR, COX11, CBFB, DBNDD1, LINGO1, ARL8A, PTPRR, GCSAM, FER, GPC4, JUP, GCA, MYO5B, TMEM65, KDR, PPP1CB, CTNS, RND2, AP1S3, PGAP1, RAB21, PLN, MAMSTR, C19orf81, XK, HLTF, GAB1, SUB1, RHBDL2, RHOBTB2, PLK4, POLD1, PRXL2C, ANP32E, CTBS, NUF2, BCL2, CIMAP2, AGR2, GCSAML, ITGA6, MEX3D, SBK1, KLHL28, ZNF471, DNAJC24, HMGCS1, CEP85L, CENPW, CEP135, IFT25, RNF141, CARMIL3, LIMA1, SLC22A16, FAAP20, CKS1B, MYBL1, LRRC27, PTPN7, SBSN, MYEF2, CHIC1, HAX1, TMEM167A, ZNF569, SPMIP11, SIKE1, GNB5, FASLG, CTSD, TGM2, LZTFL1, ST6GALNAC3, PRKD2, C4orf17, CRYBG2, SPPL2A, RAB26, ANKRD45, CCDC68, SLC60A1
Column: Table2.xlsx-Supp_Fig_7C-D_Baillou_et_al-Unnamed_6

Paper: PMC12606228 (part 7 of 13)
